Source: Rummagene, which extracts columns of genes from supplementary tables. Genes are given as human symbols even where the study used another organism, and not in the table's order.

Genes (13): ABCA4 BEST1 CDH3 CEP78 EFEMP1 ELOVL4 IMPG1 IMPG2 NR2E3 PCARE PROM1 PRPH2 TIMP3
Column: cimb-46-00089.nxml-Table_2-Gene

Paper: PMC10887594
